Paper: PMC10948361
Source: Rummagene, which extracts columns of genes from supplementary tables. Genes are given as human symbols even where the study used another organism, and not in the table's order.

Column: 41594_2024_1211_MOESM4_ESM.xlsx-Suppl_Table_1-Unnamed_1
Genes (581): MCAM CNTNAP5 PLVAP ECE1 MRGPRF LTB4R MUC4 ITGA1 CEACAM5 RAET1G NECTIN1 PARM1 APCDD1 CCR2 NTRK1 UNC5D OPCML EPHB4 CEACAM1 CD177 CDH10 AMIGO2 MSR1 ADGRG6 F2RL3 ZDHHC5 ESAM TIGIT SLC23A2 PTPRK DSC1 IL15RA ITGA6 EPHA5 NRXN1 TNFSF13B TM2D1 MXRA8 SLC7A5 CLDN12 SLC38A1 SEMA4D TNFSF18 TNFSF12 B2M NLGN1 TNFRSF10D MFGE8 LAMP3 ALCAM THSD1 JAM3 GGT7 PCDHGC5 SIGLEC10 ADGRF1 SCARF2 NLGN4X MSLN SLC44A1 MELTF TNFRSF21 F11R SLITRK3 DGCR2 CCR1 NLGN2 MICB GPC4 ITGA3 TMEM132E EFNB3 LRP1 SLC14A1 IL2RG CX3CL1 FAM174B ITGA5 CDHR2 JAG1 CLEC7A TGFBR3 LSAMP JAM2 IL17RB CD47 SLC22A16 PEAR1 KLRC1 HLA-DRA M6PR ZP4 SIGLEC12 CSF2RA CDH19 CELSR1 CALR VSIR ISLR HLA-A BST2 MST1R PCDH15 ATP6AP2 CNTNAP1 HLA-DPA1 GPR176 DCBLD1 PODXL ENPP1 LAIR2 ATP1B1 CALCRL PLAT ELFN1 CRLF2 ATP1B2 SORT1 ADGRA3 HBEGF TMEFF1 SDK2 CD276 GJD4 PCDHB4 LY6D DDR1 FGFR1 TNFRSF18 CEACAM6 TFRC CD9 TLR9 LILRB1 SLC4A7 LRRN1 CRLF1 SIGLEC11 SIGLEC9 CLEC4M PCDHAC2 C11orf24 FZD9 ICAM2 ATRN CD22 CD302 AMIGO1 BSG CD99 BMPR1A BTN3A2 ALK LIFR AREG CDSN CD82 HLA-G EPCAM ITGA8 ITGA2B PTTG1IP GJA8 NT5E TREML2 PTAFR FGFR3 TLR3 CLEC4D PCDHA11 SLCO4C1 APOH FGB ITGB4 FAT1 SLC6A6 TLR8 TMIGD2 IL36R GJC1 PKD1L3 BGN ITGA10 IFITM1 ENPEP TMX4 LRFN3 ICAM1 EGFR ROBO4 CACNA1E TNFRSF10A CD59 GPR65 LAIR1 SLC4A1 NOTCH4 CLEC5A PDCD1LG2 GYPC HEG1 KIRREL2 RAMP3 HLA-DRB1 KITLG CD274 ITGA11 NINJ1 TACSTD2 SLC46A1 IGSF3 ALPP SLC29A4 ITGA7 INSR PCDH9 ATP1B3 TRHR TXNDC15 SEMA4B SLAMF6 MSC RHCE CD37 GJD2 RTP2 IL6ST BMPR2 TNFRSF10B GJA10 CDH1 NGFR FUT3 ITGA4 PROM2 SLIT2 PCDH19 SLC9D1 FLRT1 FUT4 MYOF IL5RA CD68 RHD KLRG1 KEL TNFSF4 RHBDF2 LAMP1 PLA2R1 FGA TMEM87B GPM6A MICA NFASC ADGRE3 PTPRJ MEGF8 CADM2 AQP4 PCDHB12 PRNP UNC5C NECTIN3 IGDCC4 ICAM5 LEPR CD151 SDC2 CDHR5 S1PR1 TNFRSF1B CDH9 SERPINE2 HJV ICOSLG PI16 HLA-E ART1 HLA-DRB5 FZD4 MFAP3L CD24 SORCS2 FAM171A1 PCDHB15 GJB7 CDCP1 LPAR5 ANTXR1 IFNGR1 POSTN IGF1R OSCAR ADGRG1 HLA-DPB1 LAG3 IGSF5 QSOX2 IGLON5 ADGRG2 MPZL1 CD164 GJB6 PECAM1 CX3CR1 ADGRE2 SIDT2 SUSD5 PROM1 THSD4 P2RY10 CD63 F3 GPR39 LAMA2 ACKR1 BMPR1B GJB3 TNFRSF10C SLITRK4 TNFSF8 SIGLEC6 NRP1 COL25A1 ERBB3 TTYH3 SEMA5A ADGRE5 IL1RAP NPTN L1CAM PCDHB3 TMEM25 ADAM9 PLXDC1 FZD5 TNFSF13 CLDN1 SEMA4C ADGRA2 TYRO3 LRRC25 ELFN2 NEGR1 CD4 ANO6 NOTCH2 THY1 PCDHB11 S1PR5 CD46 SEMA7A NRCAM CCR4 ITGB5 HYAL2 WNT5A SLC46A2 LTBR ACHE IL33R CD40 BTN3A3 IGF2R PCDH7 GJB4 CNNM2 SLC2A4 CD109 SLC12A9 SPN SLCO3A1 MFAP3 SLCO4A1 CXCR6 GJB5 DLL4 LAMA3 CD248 ITGB8 BCAM PVR TNFRSF17 ITGB3 CD70 CDH6 JAML PDPN PLAU NMUR1 TNXB COL1A1 FCRL6 HLA-B ERBB2 VNN2 DSG2 VWF KLRC2 CADM3 NINJ2 CLEC14A ICAM4 ESYT2 CELSR2 SDK1 NTRK2 TGFBR2 GFRA3 CDH17 DCHS1 CELSR3 GJA4 AJAP1 CCR9 CXCR5 SEMA6B BCAN PCDHA6 FGFR2 CMKLR1 NECTIN2 RTN4R PCDHB2 ITFG1 STEAP4 CD44 TM2D3 HAPLN4 EPDR1 ELAPOR2 P2RY8 NPY1R CLSTN1 PTGFRN TGFB1 TNFRSF1A PODXL2 CNTFR FAM174A LRRN2 P2RX7 TNFRSF12A ITGB6 GPR174 ARSF CLDN10 GJC3 CRHR2 SIRPA LRRN4CL CLEC4A PCDH18 GGT1 CD55 TNFRSF11A FAS PROCR MPZ HHIP DSC2 SUSD1 IL12RB1 GJC2 PCDHB10 CNTN3 SCARA5 CD320 PILRA AXL KDR VIPR1 TTYH2 CLEC12A SLAMF7 CNTNAP2 RHAG CLEC17A CD160 DCBLD2 PGAP6 CD58 MME UNC5B CXCR4 SLITRK6 NOTCH1 FCRL3 NTM ADGRE1 VASN CSPG4 CDH8 EMB IGSF1 CLCA2 HEPACAM2 MUC1 GPM6B HLA-C KIRREL3 ADGRL4 WNT5B CCR8 SCARB1 ITGB7 ITGB1 TREML1 LRRC15 DLK1 CD81 PCDHB6 KISS1R B3GAT1 NLGN3 LRRC4B SLAMF8 ITGA9 ITGAV NCAM1 IL17RA TPBG SELPLG ULBP2 CNNM3 BST1 EVI2A ART4 ADGRL2 HHLA2 EFNA4 ROBO1 P2RY11 MRC2 LAMA4 LRRC32 ANO9 PTPRF RELL1 PLXNC1 SEZ6L2 FZD10 GJD3 UNC5A IL27RA ACVR2A FREM2 PCDH20 TNFRSF14 KCNA3 SORCS1 BACE1 CDH15 ACVR2B LYPD3 FNDC5 FAT4 CASD1 SIGLEC5 SDC1 NLGN4Y CD247 HMMR TLR1 ADAM10 CD72 IGSF8 EFNA5 CDON LDLR CLEC2D PCDHA10 THBD KIRREL1 VSTM1 ADGRF5 EVI2B NCAM2 GREM1 THSD7A

Column: 41594_2024_1211_MOESM4_ESM.xlsx-Suppl_Table_3-Suppl_Table_3_MAGeCK_analysis_of_Cell_surface_proteome_CRISPR_library_screen_in_5_cancer_cell_models; 41594_2024_1211_MOESM4_ESM.xlsx-Suppl_Table_3-Unnamed_4; 41594_2024_1211_MOESM4_ESM.xlsx-Suppl_Table_3-Unnamed_8; 41594_2024_1211_MOESM4_ESM.xlsx-Suppl_Table_3-Unnamed_12; 41594_2024_1211_MOESM4_ESM.xlsx-Suppl_Table_3-Unnamed_16; and 8 more
Genes (589): ADGRL2 ATP6AP2 ACVR2A FAT4 PTPRJ VWF GJB7 CXCR4 GJC2 MFGE8 SLC22A16 LTBR ICAM1 CXCR5 PTPRF NGFR JAM3 TGFBR3 CD40 IGSF3 IGSF1 ATP1B2 MSC LTB4R PCDH19 CD109 PILRA ROBO1 CD59 CRLF2 TMIGD2 GJD4 CNTFR ITGAV PCDHGC5 TMEM25 CD320 MSLN L1CAM ERBB3 GJA4 PCDHB11 CX3CR1 FGA PCDH7 TNFSF4 THSD4 TM2D3 RHCE B2M ITGB5 CLEC14A NLGN4Y CDK9 FGFR3 CLEC4D ZP4 CD82 SIDT2 PGAP6 TLR9 BGN ANO6 DSG2 GGT7 CD151 FREM2 POSTN FCRL3 CASD1 SDK2 PCDHB4 TLR1 ITGA7 TNFSF18 SLC9D1 CX3CL1 AXL TNFSF12 JAG1 SIGLEC6 CDH15 ACKR1 IGF2R CEACAM1 ADGRE1 PCDHB3 RHAG SIGLEC11 CADM2 NECTIN2 VIPR1 RTN4R NLGN1 ATRN CACNA1E NOTCH4 TNFRSF17 CD24 ITFG1 ELAPOR2 VSTM1 ICAM2 MELTF NEGR1 CD70 ADGRG1 ITGA6 EGFR TGFB1 PVR COL25A1 CLEC12A ADAM9 UNC5C OSCAR THBD GJC3 ITGA4 ADGRG6 M6PR MRC2 CLEC5A S1PR1 TNFRSF18 IL1RAP SLAMF8 PLXNC1 CRLF1 DCBLD1 TNFRSF21 CLCA2 NECTIN1 MICB LDLR SEMA4D PTPRK LAMA4 OPCML PCNA ESYT2 PROM1 PCDHB15 ADGRE5 CELSR3 SLITRK3 LRRC32 SEMA6B KISS1R CDH19 ROBO4 WNT5B ACVR2B KCNA3 PCDH20 SLC38A1 CCR9 CDCP1 F11R LAG3 ITGA2B HHIP CSF2RA PLA2R1 ADGRF5 FCRL6 TNFRSF10C KITLG NRP1 TLR8 GPR176 SORCS2 HEPACAM2 PCDHB12 MYOF LPAR5 CD68 IL36R ITGA8 RTP2 LEPR CCR1 SEMA5A CMKLR1 LSAMP SEZ6L2 SCARF2 SEMA4C TLR3 CCR4 HAPLN4 GJB3 CNTNAP1 TMEM132E KIRREL2 HBEGF SLC12A9 KIRREL1 PEAR1 FGB ICAM5 GPR65 DSC2 FLRT1 FNDC5 PCDHB10 GJB5 DSC1 PI16 VASN CD46 CNTN3 TNFRSF11A DCHS1 CD247 PDCD1LG2 ALCAM MEGF8 TNFRSF1B LRRN2 FUT4 SDC2 SLC6A6 GJD2 IL17RA NPY1R SIGLEC12 CD276 INSR HHLA2 HMMR EFNB3 IGLON5 TYRO3 TTYH2 ITGA10 CLEC2D CD55 ITGA1 CELSR2 TNFSF13B CNNM2 VNN2 P2RY8 CDH8 SIRPA EVI2A FAT1 AMIGO2 FAM171A1 TM2D1 CDK1 ATP1B1 MFAP3 SIGLEC10 THSD7A CD302 FZD9 PLAT AREG SLCO4C1 CLEC4A SLCO3A1 SLC46A2 MPZ MFAP3L PCDHB2 ATP1B3 CNTNAP5 MME UNC5D ADGRF1 FAS HLA-DPA1 ELFN1 GJD3 THY1 TNFRSF1A TMEM87B NMUR1 CLEC7A CDH10 ESAM ITGB3 IL17RB RPL23A HYAL2 TNFRSF14 PLVAP SLITRK4 HLA-DRB1 KIRREL3 CNTNAP2 FZD4 NTRK1 PCDH18 ITGA11 GPM6B PRNP CD81 EIF4G1 FGFR1 POLR2D B3GAT1 CD274 HLA-E SLC7A5 GREM1 PCDHA10 SEMA4B SLC4A7 SCARA5 ADGRG2 CDH9 PTTG1IP RAET1G MXRA8 CEACAM5 CLEC17A WNT5A SDC1 ANTXR1 EFNA4 KLRC1 POLR2A SLC46A1 CLDN10 PLAU SLC4A1 DLK1 LAIR2 PARM1 ADGRE3 NPTN ECE1 ITGB1 P2RX7 EFNA5 DLL4 BCAN AJAP1 SDK1 GPC4 LAIR1 TNFRSF10B CD37 CEACAM6 ADAM10 PCDH9 HLA-C CD63 KDR PCDHA6 KEL SPN IGSF8 RHBDF2 LILRB1 CD177 PCDHA11 HLA-DPB1 CD44 CLEC4M IFNGR1 PLXDC1 CLSTN1 LIFR ITGA9 KLRG1 IGDCC4 CSPG4 FGFR2 CADM3 LYPD3 LRRN1 FAM174A ERBB2 TREML2 SLC29A4 CLDN12 TMX4 ULBP2 NCAM1 EPHB4 SERPINE2 CD58 LRFN3 HLA-G ELFN2 LRRC15 ACHE ITGA5 NTRK2 STEAP4 IL33R SORT1 UNC5B PTAFR NECTIN3 ICAM4 C11orf24 IL12RB1 IFITM1 EVI2B IGF1R BACE1 MST1R CDHR2 IL2RG JAML HJV NRXN1 TREML1 TPBG SLC44A1 NCAM2 CD9 ANO9 SLCO4A1 ENPP1 GPM6A DDR1 ADGRA2 ART1 AQP4 IL27RA TNFRSF10A JAM2 BCAM SCARB1 MCAM LAMP3 MSR1 ARSF TTYH3 CDH6 EMB PTGFRN TRHR TGFBR2 MUC1 CELSR1 CDSN ADGRE2 NRCAM NTM IGSF5 BMPR2 GJC1 LRP1 SIGLEC9 KLRC2 CDH17 GPR39 IL15RA FAM174B CNNM3 CD4 BSG HLA-DRB5 ALPP LAMA3 TXNDC15 ALK NOTCH1 ADGRL4 ADGRA3 LRRC25 CRHR2 CD99 ITGB7 DGCR2 FZD5 FUT3 AMIGO1 SUSD5 TNXB CALCRL P2RY11 GGT1 EPHA5 QSOX2 FZD10 LY6D ICOSLG PCDH15 TNFSF13 CD72 VSIR BTN3A3 PROM2 GJA10 NT5E P2RY10 F2RL3 PROCR ITGB6 TNFRSF12A MICA RHD GFRA3 NOTCH2 CD160 TNFRSF10D NLGN3 MUC4 CCR2 LAMA2 RPA3 MPZL1 SORCS1 SLC14A1 CD248 SLC23A2 SUSD1 CCR8 ITGA3 THSD1 TIGIT CALR CD164 SEMA7A F3 PECAM1 ITGB8 MRGPRF UNC5A NLGN2 SLC2A4 TACSTD2 CDH1 BST1 IL6ST RELL1 PCDHB6 ISLR PCDHAC2 COL1A1 CDON ZDHHC5 BMPR1B SELPLG TMEFF1 TFRC HLA-B CLDN1 CD22 ART4 GJB6 LAMP1 PKD1L3 BMPR1A NINJ1 IL5RA BTN3A2 SLITRK6 HLA-DRA BST2 APCDD1 CDHR5 GJB4 NLGN4X CXCR6 PODXL2 PDPN LRRC4B GPR174 HEG1 EPCAM PODXL NFASC ITGB4 APOH TNFSF8 SLAMF7 S1PR5 DCBLD2 EPDR1 ENPEP LRRN4CL CD47 NINJ2 HLA-A SLAMF6 SLIT2 GYPC SIGLEC5 GJA8 RAMP3

Column: 41594_2024_1211_MOESM6_ESM.xlsx-Suppl_Fig2A-Log2FC_in_Surface_proteome_screen_x_axis_and_Integrin_family_screen_y_axis
Genes (19): ITGA10 ITGA2B ITGA11 ITGA9 ITGB8 ITGB1 ITGB4 ITGB7 ITGA7 ITGAV ITGA1 ITGA4 ITGA8 ITGA5 ITGA6 ITGB6 ITGB3 ITGB5 ITGA3

Column: 41594_2024_1211_MOESM9_ESM.xlsx-Fig2B-GSEA_REACTOME_RAC1_GTPASE_CYCLE
Genes (184): PAK4 DIAPH3 WIPF1 MCF2 CYBA GMIP ARHGAP22 ARHGAP17 ARHGAP27 NHS FGD5 ARHGEF4 TIAM1 ARHGAP44 ARHGEF7 ESYT1 FARP2 TRIO ARHGAP45 DOCK3 ABI2 NOX1 VAV1 PLEKHG6 DEF6 MCAM EPHA2 ARHGAP32 KTN1 ARHGEF18 NCF2 ARHGAP33 CDC42BPA CYFIP2 ARHGDIB NCF4 NCKAP1 ARHGDIA SOS2 GIT1 MPP7 GIT2 PREX2 ARHGEF25 ABR ABL2 PAK2 SYDE2 ARHGEF5 DOCK2 ARAP3 WASL RACGAP1 DLC1 PIK3R2 FERMT2 LEMD3 ARHGEF39 ARAP2 WASF1 ARHGAP39 ARAP1 TAGAP MYO9B PLEKHG1 DOCK9 IQGAP1 JAG1 PLEKHG2 VAV2 SPATA13 PAK3 ARHGEF6 PLD1 RAC1 DOCK6 ARHGAP20 PAK6 DOCK8 KALRN WIPF3 SRGAP2 NOX3 CHN2 DOCK5 ARHGAP25 ARHGAP31 WASF2 DOCK7 EMD ALS2 IQGAP2 RASGRF2 PIK3R3 ARHGAP42 FARP1 DOCK11 CIT VRK2 RALBP1 BAIAP2 WASF3 ARHGAP21 OPHN1 PKN1 TFRC MCF2L ARHGAP9 SRGAP3 PLEKHG4 PKN2 IQGAP3 CYFIP1 PREX1 BCR TAOK3 ERBIN CDC42EP1 GARRE1 ARHGAP15 ARHGAP12 ARHGEF10 VAV3 AMIGO2 BAIAP2L1 ARHGAP10 TMPO DOCK4 ARHGEF19 LBR GNA13 FAM13A ARHGAP24 VANGL1 PARD6A TIAM2 NCF1 ARHGEF15 NOXO1 VAMP3 CYBB ARHGAP35 ARHGAP4 ARHGEF11 CDC42EP4 NGEF ITGB1 PIK3CA SH3BP1 PIK3R1 PAK5 ARHGAP26 FMNL1 DOCK1 PAK1 BRK1 ARHGAP5 SLC1A5 NISCH CDC42 ABI1 PLD2 ARHGAP29 ECT2 CHN1 SNAP23 LAMTOR1 PLEKHG3 ARHGAP1 SRGAP1 RAB7A ARHGAP23 NOXA1 WAS WIPF2 YKT6 NCKAP1L DEPDC1B FAM13B SWAP70 ARHGAP30 SOS1 CAV1 DOCK10
